Source: Rummagene, which extracts columns of genes from supplementary tables. Genes are given as human symbols even where the study used another organism, and not in the table's order.

Genes (45): DRD2, KCTD4, IL13RA2, APBA1, NUMBL, RIIAD1, PLPPR5, COCH, MAPK1, CALHM6, HTR2C, RAVER2, CTXND1, OBSCN, UCHL3, SEMA3D, GNG10, CAVIN3, GPD2, ISG15, GHR, LRRC56, KCNA4, HTR1A, FNBP1L, SHISA7, PALMD, CAMKV, APOC1, LRRC7, NR2F2, RGS8, CAMK2D, CFAP276, TLE1, MATN2, PKIB, ERC2, ZNF677, IQCJ, DDX54, TMOD3, TLL1, PPP1R1A, SOWAHA
Column: 11357_2025_1695_MOESM1_ESM.docx-0-Gene

Genes (48): SESN3, TNNT1, PLPPR4, H2BC12, CASK, PKIA, DNAJC12, GRIA1, CENPW, INPP4B, GABRE, GLT8D2, SORBS2, SCN9A, GPR88, GALNT18, EPCAM, ANK3, ARHGAP18, TMEM200A, ICAM5, CFAP68, TMEM51, BFSP1, ARHGAP6, PTGER4, CREG1, ZNF883, DERL1, CACNA1E, DIAPH2, MLF1, PDYN, LRRC3B, MACROD2, NSG2, RALGPS2, CPNE6, FUOM, FYN, TNFAIP2, PBX4, ELAVL1, PDE2A, GSTM5, IGSF22, GLRA2, PINLYP
Column: 11357_2025_1695_MOESM1_ESM.docx-0-Gene_1

Paper: PMC12638608
